Paper: PMC6055880
Source: Rummagene, which extracts columns of genes from supplementary tables. Genes are given as human symbols even where the study used another organism, and not in the table's order.

Column: CMDC-13-1160.nxml--Protein
Caption: The synthesized compounds 3–**1**  IC50±SEM and percent inhibition of eight isoforms by compound 3JMJD3UTXJMJD2CJMJD2DJMJD1AFBXL11Jarid1AJarid1B
Genes (6): KDM2A KDM3A KDM4C KDM4D KDM6A KDM6B
